Paper: PMC11600997
Source: Rummagene, which extracts columns of genes from supplementary tables. Genes are given as human symbols even where the study used another organism, and not in the table's order.

Column: PPUL-59-3322-s009.csv--gene_symbol
Genes (143): ODAD2, SCNN1B, CEP41, ZMYND10, BBS7, ATXN10, BBS4, SDCCAG8, TCTN1, NEK8, TMEM237, PKD2, DNAH1, MYO7A, MKS1, CFTR, CRX, DNAH5, ODAD4, CEP55, TMEM231, INVS, ZIC3, WDR19, TOPORS, AHI1, ZNF423, DNAAF6, PKHD1, RPGRIP1L, RSPH3, OFD1, B9D1, AIPL1, DNAAF1, CDH23, RSPH1, SCNN1G, CRB1, HYLS1, DNAI1, GDF1, TSC2, NPHP1, IQCB1, KCNJ13, ARL13B, WDPCP, CCDC28B, DNAH11, MKKS, KIF7, ODAD1, CEP164, VHL, DRC1, EVC, SCNN1A, DNAL1, XPNPEP3, CLRN1, DNAAF2, RSPH9, LRAT, BBS9, RD3, USH1G, RPGR, CCDC39, EVC2, BBS2, BBS5, AGPAT2, GUCY2D, ARL6, RDH12, TTC21B, FOXH1, PCDH15, CRELD1, TRIM32, CCDC40, DNAAF3, CFAP300, DNAAF11, DNAH8, DNAAF4, SPAG1, NME8, WHRN, RSPH4A, BBS1, RPGRIP1, ODAD3, CEP290, TMEM67, USH1C, GLIS2, STK36, TCTN2, WDR35, LRRC56, TTC8, HYDIN, DNAI2, CCNO, BBS10, DRC2, NPHP3, DYNC2H1, NODAL, ADGRV1, IMPDH1, TSC1, NEK1, UMOD, DNAH6, CPLANE1, DNAJB13, PCARE, DNAAF5, TULP1, TMEM138, CENPF, LZTFL1, BBS12, TMEM216, ACVR2B, RPE65, NKX2-5, IFT43, DNAAF19, CC2D2A, NPHP4, B9D2, LCA5, LEFTY2, USH2A, SPATA7, DRC4, CFAP298, IFT80, MCIDAS
